Paper: PMC7617411
Source: Rummagene, which extracts columns of genes from supplementary tables. Genes are given as human symbols even where the study used another organism, and not in the table's order.

Column: awae399_supplementary_data.pdf-191-Unnamed_0
Genes (12): ABCC8, APOC3, CETP, GIPR, GLP1R, HMGCR, LDLR, LIAS, LPL, NPC1L1, PCSK9, PPARG

Column: awae399_supplementary_data.pdf-193-Target_gene
Genes (10): ABCC8, ADRB1, APOC3, CACNA1C, CACNA1D, CACNB2, CETP, GIPR, LPL, NPC1L1
